Paper: PMC4130545
Source: Rummagene, which extracts columns of genes from supplementary tables. Genes are given as human symbols even where the study used another organism, and not in the table's order.

Column: pone.0104742.s001.doc-1-Gene
Caption: and non-expression of haematological markers CD45 and CD14 (see methods and table S1 in **file S1**)  Supplemental methods (Flow cytometric analysis of endothelial cells) and supplemental tables S1 (Flow cytometric analysis of endothelial cells) and S2 (Primers and PCR conditions). (DOC)  Click here for additional data file
Genes (6): BMPR1A GREM1 BMP2 LTBP1 BMP4 GAPDH
